Gene lists read by software from the paper's tables and supplementary files (Rummagene). Names were converted to human gene symbols, whatever the organism studied; row order is not kept.

Genes (10): CD33, CD34, CD38, CD44, CDH5, ITGB1, NGFR, NT5E, PTPRC, THY1
Column: 13287_2023_3624_MOESM1_ESM.pdf-0-Antigen

Paper: PMC10916050
